Paper: PMC8056605
Source: Rummagene, which extracts columns of genes from supplementary tables. Genes are given as human symbols even where the study used another organism, and not in the table's order.

Column: 12859_2021_4126_MOESM4_ESM.xlsx-S4A-TF_Name; 12859_2021_4126_MOESM2_ESM.xlsx-S1A-TF_Name
Caption: TFs for the two cell lines along with their GO enrichment results (Additional file **4**)  Additional file 4: Supplementary Table S3. Prediction results from fitting the ENET models using different input features
Genes (149): ARID3A, ARNT, ASH2L, ATF2, ATF3, ATF7, BACH1, BATF, BCL11A, BCL3, BCLAF1, BHLHE40, BMI1, BRCA1, CBFB, CBX3, CBX5, CEBPB, CEBPZ, CHD1, CHD2, CHD4, CREB1, CREM, CTCF, CUX1, DPF2, E2F4, E2F8, E4F1, EBF1, EED, EGR1, ELF1, ELK1, EP300, ESRRA, ETS1, ETV6, EZH2, FOS, FOXK2, FOXM1, GABPA, GATAD2B, HCFC1, HDAC2, HDAC6, HDGF, HSF1, IKZF1, IKZF2, IRF3, IRF4, IRF5, JUNB, JUND, KDM1A, KDM5A, KLF5, MAFK, MAX, MAZ, MEF2A, MEF2B, MEF2C, MLLT1, MTA2, MTA3, MXI1, MYB, MYC, NBN, NFATC1, NFATC3, NFE2, NFIC, NFXL1, NFYA, NFYB, NR2C1, NR2C2, NR2F1, NRF1, PAX5, PAX8, PBX3, PKNOX1, PML, POLR3G, POU2F2, RAD21, RAD51, RB1, RBBP5, RCOR1, RELA, RELB, REST, RFX5, RUNX3, RXRA, SIN3A, SIX5, SKIL, SMAD1, SMAD5, SMARCA5, SMC3, SP1, SPI1, SREBF1, SREBF2, SRF, STAT1, STAT3, STAT5A, SUZ12, TAF1, TARDBP, TBL1XR1, TBP, TBX21, TCF12, TCF3, TCF7, TRIM22, UBTF, USF1, USF2, WRNIP1, YBX1, YY1, ZBED1, ZBTB33, ZBTB40, ZEB1, ZFP36, ZNF143, ZNF207, ZNF217, ZNF24, ZNF274, ZNF384, ZNF592, ZNF622, ZNF687, ZSCAN29, ZZZ3

Column: 12859_2021_4126_MOESM4_ESM.xlsx-S4B-TF_Name; 12859_2021_4126_MOESM2_ESM.xlsx-S1B-TF_Name
Genes (307): AFF1, AGO1, ARHGAP35, ARID1B, ARID2, ARID3A, ARNT, ASH1L, ATF1, ATF2, ATF3, ATF4, ATF7, BACH1, BCLAF1, BCOR, BDP1, BHLHE40, BMI1, BRCA1, BRD4, BRD9, BRF1, BRF2, CBFA2T2, CBFA2T3, CBX1, CBX3, CBX5, CBX8, CC2D1A, CCAR2, CCNT2, CDC5L, CEBPB, CEBPZ, CHAMP1, CHD1, CHD2, COPS2, CREB3L1, CREBBP, CREM, CSDE1, CTBP1, CTCF, CTCFL, CUX1, DACH1, DDX20, DEAF1, DNMT1, DPF2, E2F1, E2F4, E2F6, E2F7, E2F8, E4F1, EGR1, EHMT2, ELF1, ELF4, ELK1, EMSY, EP300, EP400, ESRRA, ETS1, ETV6, EWSR1, EZH2, FIP1L1, FOS, FOSL1, FOXA1, FOXK2, FOXM1, FUS, GABPA, GABPB1, GATA1, GATA2, GATAD2A, GATAD2B, GMEB1, GTF2B, GTF2F1, GTF3C2, HCFC1, HDAC1, HDAC2, HDAC3, HDAC6, HDGF, HES1, HLTF, HMBOX1, HMGN3, HNRNPH1, HNRNPK, HNRNPL, HNRNPLL, HNRNPUL1, IKZF1, ILF3, IRF1, IRF2, JUN, JUNB, JUND, KAT2B, KAT8, KDM1A, KDM4B, KDM5B, KHSRP, KLF16, L3MBTL2, LARP7, LEF1, MAFF, MAFK, MAX, MAZ, MBD2, MCM2, MCM3, MCM5, MCM7, MEF2A, MEIS2, MGA, MIER1, MITF, MLLT1, MNT, MTA1, MTA2, MTA3, MXI1, MYBL2, MYC, MYNN, NBN, NCOA1, NCOA2, NCOA4, NCOA6, NCOR1, NELFE, NEUROD1, NFATC3, NFE2, NFIC, NFRKB, NFXL1, NFYA, NFYB, NKRF, NONO, NR0B1, NR2C1, NR2C2, NR2F1, NR2F2, NR2F6, NR3C1, NRF1, NSD2, NUFIP1, PCBP1, PCBP2, PHB2, PHF20, PHF21A, PHF8, PKNOX1, PML, POLR2A, POLR2B, POLR2G, POLR3A, POLR3G, POU5F1, PRDM10, PRPF4, PTBP1, PYGO2, RAD21, RAD51, RB1, RBBP5, RBFOX2, RBM14, RBM15, RBM17, RBM22, RBM25, RBM34, RBM39, RCOR1, REST, RFX1, RFX5, RLF, RNF2, RUNX1, SAFB, SAFB2, SAP30, SETDB1, SFPQ, SIN3A, SIN3B, SIRT6, SIX5, SKIL, SMAD1, SMAD2, SMAD5, SMARCA4, SMARCA5, SMARCB1, SMARCC2, SMARCE1, SMC3, SNIP1, SNRNP70, SOX6, SP1, SP2, SPI1, SREBF1, SRF, SRSF1, SRSF3, SRSF7, SRSF9, STAT1, STAT2, STAT5A, SUPT5H, SUZ12, TAF1, TAF15, TAF7, TAF9B, TAL1, TARDBP, TBL1XR1, TBP, TCF12, TCF7, TCF7L2, TEAD4, THAP1, THRA, THRAP3, TOE1, TRIM24, TRIM25, TRIM28, TRIP13, U2AF1, U2AF2, UBTF, USF1, USF2, XRCC3, XRCC5, YBX1, YBX3, YY1, ZBED1, ZBTB11, ZBTB2, ZBTB33, ZBTB40, ZBTB5, ZBTB7A, ZBTB8A, ZC3H11A, ZC3H8, ZEB2, ZFP36, ZFP91, ZHX1, ZKSCAN1, ZMIZ1, ZMYM3, ZNF143, ZNF184, ZNF24, ZNF263, ZNF274, ZNF280A, ZNF282, ZNF316, ZNF318, ZNF384, ZNF407, ZNF592, ZNF639, ZNF830, ZSCAN29, ZZZ3

Column: 12859_2021_4126_MOESM6_ESM.xlsx-S6C-hgnc_symbol
Caption: representing the unweighted effect of rare variants on TF-binding alone. As shown in Fig. **6**  Additional file 6: Supplementary Table S5. Results from comparing the TF effect estimates obtained from the TEPIC GRN and the TEPIC models for GM12878 and K562 cell lines
Genes (379): ABCB9, ABCF1, ABT1, ACAD9, ACSS1, ADA, ADAP1, ADGRA3, ADI1, ADORA2B, ADPRH, AFMID, AGA, AGER, ALDH3B1, ANXA7, ARFGAP1, ARHGAP19, ARHGEF11, ARHGEF17, ARPC4, ARRB2, ARSA, ATF7, ATG16L2, ATR, AURKB, BCAS2, BCR, BMAL1, BPHL, BRF1, BSCL2, C12orf57, C16orf86, C18orf54, C6orf47, C8orf33, C8orf76, C9orf78, CARD19, CASKIN2, CATSPERG, CBLN3, CBR1, CBX7, CC2D2A, CCDC25, CCNG1, CD180, CD2BP2, CD300LB, CD96, CDHR1, CDK18, CEACAM1, CHD6, CHMP7, CLEC2D, CMKLR1, CMTM7, CNTNAP1, COMMD4, COMTD1, COPA, CPNE1, CPNE8, CPSF1, CPSF3, CPTP, CSNK1D, CSRNP1, CTSZ, CXXC5, CYP4V2, DAD1, DCXR, DDX18, DDX19A, DEF6, DERA, DGLUCY, DOK1, DPEP2, DTNB, EFEMP2, EFHC1, EFNA3, EIF2AK3, EIF2S1, EIF3D, EIF4A1, EIF4A3, EIPR1, ELOF1, EMG1, ENDOG, ENO2, ERMP1, ESPN, ESYT2, EXOC2, FAM111A, FAM167B, FAM168A, FAM24B, FBF1, FCGBP, FCMR, FDXR, FGF11, FHIP1A, FLYWCH1, FNBP1, FNTB, FOXRED1, FPGS, GART, GEN1, GLOD4, GLYR1, GMDS, GOLT1A, GPATCH2, GPM6A, GPR35, GRAMD1C, GRM2, GRWD1, GSDMB, GTF2H1, GTF2I, GTF3C5, H2BC5, H3C6, HADHA, HCK, HCST, HECTD3, HECW2, HERC6, HSPA1A, HSPA1B, ICMT, IFNAR1, IL10, INTS15, INTS8, IQCE, ISCU, ITGA3, KCNC3, KCNJ15, KDM1A, KLHDC7B, KPTN, LAMA5, LIN7A, LMNTD2, LNPEP, LOXL3, LRRC45, LRRFIP2, LY75, LYSMD1, LYSMD2, LZTR1, MAF1, MAN1B1, MAPK3, MAST3, MCM2, MCM3AP, MCMBP, MDC1, MDH2, MED13, MED19, MFF, MGAT1, MICAL1, MICALL1, MIF, MIIP, MIS12, MPEG1, MPZ, MRI1, MRPL57, MRPS11, MRPS16, MT3, MTERF4, MTIF2, MTRR, MUTYH, MVD, MYBL2, MYL5, MYO18A, MYOM1, NAGS, NAP1L1, NAPRT, NDRG1, NDST1, NDUFB6, NECTIN2, NFRKB, NGRN, NICN1, NME7, NMNAT1, NOP10, NOP56, NQO1, NT5C, NT5M, NUDT1, NUP205, NUP214, OCEL1, OGG1, ORAI2, OSBPL2, P2RX4, PAQR4, PARP12, PARP14, PASK, PAXIP1, PBX2, PCK2, PCNT, PFKP, PGM1, PHPT1, PIGM, PIGN, PIP4P2, PLEKHJ1, PNRC1, PODXL2, POLE, POLR1A, POLR3GL, POT1, PPA2, PPIL3, PPP1R13L, PRCP, PRDX3, PRKD2, PSKH1, PSMB8, PTGIR, PTOV1, PYGB, RAB11FIP3, RAB27A, RAB29, RAB8A, RACK1, RAD51, RANBP3, RAPGEF1, RCN2, RCN3, RFC5, RIC3, RIN1, RNASEK, RND1, RNF167, RNF170, RPF1, RPL29, RPL38, RPUSD2, RRAD, SAMM50, SCAMP4, SCAMP5, SCNM1, SCNN1D, SCRN2, SDHB, SEC61A2, SGPP1, SH2B3, SH2D2A, SH3BGRL3, SH3BP1, SH3BP5L, SHMT1, SHPK, SHTN1, SIGLEC16, SLC16A13, SLC17A9, SLC25A15, SLC2A11, SLC39A4, SLC45A4, SLC4A1AP, SLC66A2, SLC67A1, SLC68A1, SLC6A12, SMAD1, SMPD2, SNAPC1, SNX17, SNX32, SPAG7, SPSB2, STMN1, STOX1, STX7, SYNGR1, TBC1D24, TCF19, TDP1, TFAM, TFB1M, TGIF1, TIAM1, TIGD6, TJP3, TM6SF1, TMBIM4, TMCO4, TMED3, TMEM115, TMEM143, TMEM154, TMOD2, TNKS, TOP1MT, TOP6BL, TPCN2, TPMT, TRIB3, TRIM14, TRIM38, TRIM41, TRIM62, TUBG2, TYK2, TYW1B, UBE3C, UBLCP1, UCP3, ULK4, UPK3B, UROD, VARS2, VRK3, WDR41, WDR54, WDR74, WDR97, YOD1, ZBTB3, ZC3H12D, ZCWPW1, ZDHHC24, ZFAND2A, ZMYND10, ZNF16, ZNF18, ZNF217, ZNF273, ZNF277, ZNF436, ZNF619, ZNF655, ZNF672, ZNF776

Column: 12859_2021_4126_MOESM5_ESM.xlsx-S5A-TF_Name
Caption: estimates for TEPIC and TEPIC GRN models for the two cell lines (Additional file **5**)  Additional file 5: Supplementary Table S4. Results corresponding to TF effect estimates and the GO enrichment analysis based on these effects
Genes (80): ARNT, ATF2, ATF3, ATF7, BACH1, BATF, BHLHE40, CEBPB, CREB1, CTCF, CUX1, E2F4, E2F8, EBF1, EGR1, ELF1, ELK1, ESRRA, ETS1, ETV6, FOS, FOXK2, GABPA, HSF1, IRF3, IRF4, IRF5, JUNB, JUND, KLF5, MAFK, MAX, MEF2A, MEF2B, MEF2C, MXI1, MYB, MYC, NFATC1, NFATC3, NFE2, NFIC, NFYA, NFYB, NR2C1, NR2C2, NR2F1, NRF1, PAX5, PAX8, PBX3, PKNOX1, POU2F2, RELA, RELB, REST, RFX5, RUNX3, RXRA, SMAD5, SP1, SPI1, SREBF1, SREBF2, SRF, STAT1, STAT3, TBX21, TCF3, TCF7, USF1, USF2, YY1, ZBED1, ZBTB33, ZBTB40, ZEB1, ZNF143, ZNF24, ZNF384

Column: 12859_2021_4126_MOESM5_ESM.xlsx-S5B-TF_Name
Genes (86): ARNT, ATF4, ATF7, BHLHE40, CEBPB, CREB3L1, CTCF, CTCFL, CUX1, E2F1, E2F4, E2F6, E2F7, E2F8, EGR1, ELF1, ELF4, ELK1, ESRRA, ETS1, ETV6, EWSR1, FOS, FOSL1, FOXA1, FOXK2, GABPA, GATA1, GATA2, HMBOX1, IRF1, IRF2, JUN, JUNB, JUND, KLF16, LEF1, MAFF, MAFK, MAX, MEF2A, MEIS2, MGA, MITF, MNT, MXI1, MYBL2, MYC, NEUROD1, NFATC3, NFE2, NFIC, NFYA, NFYB, NR2C2, NR2F1, NR2F2, NR3C1, NRF1, PKNOX1, REST, RFX5, RUNX1, SMAD2, SP1, SP2, SPI1, SREBF1, SRF, STAT1, STAT2, TAL1, TCF7L2, TEAD4, THAP1, USF1, USF2, YY1, ZBED1, ZBTB33, ZBTB7A, ZNF143, ZNF24, ZNF263, ZNF282, ZNF384

Column: 12859_2021_4126_MOESM2_ESM.xlsx-S1C-TF_Name
Caption: the TGs for both the cell types using ChIP-seq data described in Additional file **2**  Additional file 2: Additional Supplemental File. This file contains additional supplementary information that is not directly relevant to the conclusions drawn in the paper, but should be interesting for the readers to look at
Genes (232): AGO1, AGO2, AHR, ARID3A, ARID4B, ARNT, ASH2L, ATF1, ATF2, ATF3, ATF7, ATM, BCL6, BCLAF1, BHLHE40, BRCA1, BRD4, CBX2, CCAR2, CEBPA, CEBPB, CEBPG, CEBPZ, CHD2, CHD4, CREB1, CREM, CTCF, DMAP1, DNMT3B, DRAP1, EHMT2, ELF1, ELF3, EP300, ERF, ETS1, ETV4, ETV5, EZH2, FIP1L1, FOSL2, FOXA1, FOXA2, FOXA3, FOXK2, FOXP1, FUS, GABPA, GABPB1, GATA4, GATAD1, GATAD2A, GMEB2, GTF2F1, HBP1, HCFC1, HDAC1, HDAC2, HDAC6, HHEX, HLF, HMG20A, HMG20B, HNF1A, HNF4A, HNF4G, HNRNPH1, HNRNPK, HNRNPL, HNRNPLL, HNRNPUL1, HOMEZ, IKZF1, IKZF5, IRF2, IRF3, JUN, JUND, KAT2B, KAT7, KAT8, KDM1A, KDM3A, KDM5A, KDM6A, KLF11, KLF16, KLF6, KLF9, KMT2B, LCORL, MAFF, MAFK, MAX, MAZ, MBD1, MBD4, MIER2, MIER3, MIXL1, MLX, MNT, MXD3, MXD4, MXI1, MYBL2, MYC, MYRF, NBN, NCOR1, NFE2L2, NFIA, NFIC, NFIL3, NFKBIZ, NFRKB, NFYC, NONO, NR2C2, NR2F1, NR2F6, NRF1, PAF1, PBX2, PCBP1, PCBP2, PHB2, PHF5A, PHF8, PLRG1, POLR2A, POLR2G, PPARG, PRPF4, PTBP1, RAD21, RAD51, RARA, RBFOX2, RBM22, RBM39, RBPJ, RCOR1, RCOR2, RERE, REST, RFX1, RFX3, RFX5, RFXANK, RNF2, RXRA, RXRB, SAP130, SFPQ, SIN3A, SIN3B, SKI, SMAD4, SMARCC2, SMARCE1, SMC3, SNRNP70, SOX13, SOX5, SOX6, SP1, SP2, SP5, SRF, SRSF1, SRSF4, SRSF9, SSRP1, SUZ12, SYNCRIP, TAF1, TAF15, TARDBP, TBL1XR1, TBP, TBX3, TCF12, TCF7, TCF7L2, TEAD1, TEAD3, TEAD4, TFAP4, TFDP1, TFE3, TGIF2, THAP11, THRB, TOE1, TRIM22, U2AF1, U2AF2, USF1, USF2, XRCC5, YBX1, YY1, ZBTB25, ZBTB26, ZBTB33, ZBTB40, ZBTB7A, ZFP36, ZFP64, ZGPAT, ZHX2, ZKSCAN1, ZKSCAN8, ZMYM3, ZNF205, ZNF207, ZNF24, ZNF274, ZNF282, ZNF3, ZNF384, ZNF48, ZNF511, ZNF580, ZNF614, ZNF644, ZNF652, ZNF7, ZNF792, ZSCAN9
